Gene lists read by software from the paper's tables and supplementary files (Rummagene). Names were converted to human gene symbols, whatever the organism studied; row order is not kept.

Genes (60): AACS, ACTB, AXL, BTBD7, CDK12, CERS4, CPT1C, FAM111A, FAM241B, FAR2, FKBP5, GHITM, GLB1, GPATCH2L, HPS6, IGF2BP2, INTS13, KCNAB2, KRT8, MAP3K20, MNAT1, MTIF2, NDST2, NEBL, NECAP1, NGEF, NUCB2, NUDC, OSBPL8, PABPC1, PARP12, PDE4A, PDIA5, PLOD1, POLR2B, PRDM11, PRKCH, PXN, RAB4A, RDH11, RGS14, RNF169, SAMD4A, SCAND1, SEMA3F, SIRT1, SLC23A2, SMAD3, SPINT1, STAU2, STK10, TAF15, TPD52, TSC22D4, TUBA1C, USP54, WWTR1, XRCC5, ZFHX4, ZSWIM1
Column: 12943_2024_1994_MOESM3_ESM.docx-0-Gene_symbol

Genes (59): AKT1S1, ASPH, BACE1, BAZ1A, BCL2L1, C8orf33, C8orf76, CCSER1, CEBPZOS, CFL1, CLDN4, CLIC1, CLN3, COL4A5, CRYZL1, DDR1, EIF2AK3, EXOC7, FAM91A1, FANCA, FOXO4, GABBR1, HYLS1, JPT1, MAML2, MRPS22, NCOA6, NME6, NSUN6, PARP10, POLR1D, POLR3C, PPFIA3, PRKAR1B, PSMD12, R3HDM2, RAB6A, RAD51B, RALGAPA2, RARG, RPE, RTN4RL2, SEMA4A, SIPA1L1, SLC48A1, SYS1, TCP11L1, TECPR1, UBQLN2, WWP2, XXYLT1, ZNF358, ZNF490, ZNF512B, ZNF623, ZNF678, ZNF680, ZNF71, ZP3
Column: 12943_2024_1994_MOESM3_ESM.docx-0-Gene_symbol_1

Genes (71): ACTB, ADGRL1, AHR, ALS2, APBA2, ARHGEF1, ATN1, BAZ1B, BAZ2A, BCL7A, CALB1, CASR, CCDC80, CDK14, CEP72, CLASRP, CLCN2, CMC2, COG4, COTL1, CREBL2, CUL1, CYFIP2, DICER1, DOCK9, EFHC1, EIF3I, FERMT2, FNDC3A, GPATCH2L, GTF3C2, HIF1A, INTS13, JHY, KIF9, KPNB1, LIMK1, LMAN2L, LTA4H, LUC7L3, MAP2, MAP3K13, MZF1, NEBL, NFIX, NGEF, PABPC1, PDE4A, PHLPP2, PIR, PLOD1, PLSCR4, PLXND1, POLQ, POMT2, PPP1R15A, RNF10, SAR1A, SEC23A, SEMA3F, SIRT1, SLC9A1, SNX8, ST3GAL4, STK10, TM9SF3, TMEM245, TMEM260, WWTR1, ZC3H11A, ZNF532
Column: 12943_2024_1994_MOESM3_ESM.docx-1-Gene_symbol

Genes (71): ACSS2, AFG3L2, AMIGO2, ARFGEF2, ARHGAP29, ARHGEF2, ARRB1, ATL2, BTBD2, BTN2A2, CALD1, CCDC18, CDC42BPA, CDH24, COL6A1, COL8A1, DDX39A, DDX59, DENR, DOCK6, EPHA4, ERGIC3, EXOC4, FAM149B1, FCHO1, GDF11, GIT2, HADHB, HAX1, HIP1R, INSIG2, ITPR2, KIAA0319L, LHFPL2, LRRFIP1, MAP1S, MBD2, MKRN1, MLH3, MLPH, MRPL19, NR4A1, NUMA1, NUMB, OSBPL9, PARP1, PARP9, PCTP, PIK3R3, PLEKHG3, PRRC2C, RDX, RFTN1, SERAC1, SIX1, SLC27A1, SNAP47, STIL, TEP1, TMEM165, TMEM254, TNFSF9, TRIM25, TRIM29, TRPM4, UBAP2L, UGGT1, VGLL4, WWP1, ZMYM2, ZNF304
Column: 12943_2024_1994_MOESM3_ESM.docx-1-Gene_symbol_1

Genes (131): AACS, ADGRG6, AGK, AGPAT3, ANK3, ANKRD46, ANP32E, AP1G2, ARFGEF2, ARHGAP29, ARHGEF1, ARHGEF18, ASAP1, ATAD2, ATP9A, BACH1, BTBD7, BTN2A2, CCDC88A, CDC42BPA, CDH7, CDK1, CDK5RAP3, CEBPZOS, CEP192, CERS4, CFL1, CLMP, CMPK1, COG5, COL6A1, CREBL2, DAP3, DBF4B, DOCK6, DPP3, DROSHA, EIF6, ENTPD6, ERG28, ERGIC1, ETFB, ETS2, EXD3, EXOC4, EXOC7, FAM111A, FAM149B1, FANCA, FCHO1, FIP1L1, FZD8, GABBR1, GDAP1, GHITM, GLB1, GNAS, GORASP2, GPATCH2L, GRAMD1B, GTF3C2, HADHB, HSPG2, HTT, IFI44, IGF2BP3, IGFBP6, ILF2, INPP4B, INSIG2, ITCH, KCNAB2, KDM2A, KIF9, KPNB1, LHFPL2, MBD2, MEX3D, MMP14, MTCL2, MYADM, MZF1, NDUFA3, NDUFA5, NFATC2, NHS, NOL4L, NPEPL1, NXF1, OSBPL9, OSER1, PARP10, PDE4A, PISD, PLCB4, PTAFR, PTPRF, RAB30, RPS24, RRBP1, SALL4, SDC2, SEC14L1, SEC23A, SEMA3F, SERINC2, SLC23A2, SLC25A46, SLC27A1, SLC4A7, SNRPB, SPATS2, TMEM116, TRIM25, TRPM4, TYRO3, UBASH3B, UBE2V1, UMAD1, USP24, USP49, USP7, VGLL4, YWHAZ, ZCCHC24, ZMYM1, ZNF107, ZNF121, ZNF133, ZNF462, ZNF71
Column: 12943_2024_1994_MOESM3_ESM.docx-2-Gene_symbol

Genes (130): ABCD3, ACTB, ARF4, ARHGEF11, ASPH, ATN1, ATP1A1, ATP2B4, ATPAF1, ATXN7, AXL, BDH1, C8orf76, CAMK1, CDK18, CENPF, CERS2, CLCN2, CLN3, COL4A5, COPB1, COQ6, CPEB4, CPT1C, CRIM1, CUEDC2, CUL2, CYFIP2, DCBLD2, EGFR, FOXK1, FOXO4, GALNT6, GATAD2B, GORASP1, GPATCH4, GSK3B, HNRNPU, HYLS1, INAVA, INPP4A, IQGAP3, KIF2C, LMNA, LMTK3, LRRC41, LRRFIP2, LTBP3, MAP3K20, MBD5, MBNL1, MED12, MEIS2, MIA3, MMD, MOV10, MUTYH, NAA40, NCOA1, NECTIN4, NICN1, NR1D2, NRP1, NSD3, NUDC, OSBPL10, PABPC1, PABPC4, PARP12, PCNX2, PELI1, PLSCR4, POLQ, POMGNT1, PPFIA3, PPP3R1, PRDM11, PRKAR1B, PRKCH, PSMA6, PXN, RAB13, RABL3, RAC1, RAD51B, RALGAPA1, RBMS1, RFTN1, RIOK3, RIT1, RNF145, RNF169, RPL36, RPL37A, RTN4RL2, SAE1, SAMD4A, SLC38A10, SLC6A11, SMCHD1, SP3, SPINT2, SRP9, SRSF7, ST3GAL3, SUSD6, TBCD, TECPR1, TENM4, TESK2, THBS3, TMEM165, TMEM45A, TNFSF9, TNNT1, TPM3, TRIM29, TRIM45, TSC22D4, UBAP2L, UNC50, USF3, WWTR1, ZBTB7B, ZFHX4, ZNF358, ZNF490, ZNF623, ZP3, ZPR1
Column: 12943_2024_1994_MOESM3_ESM.docx-2-Gene_symbol_1

Paper: PMC11041046
